Paper: PMC5127656
Gene lists read by software from the paper's tables and supplementary files (Rummagene). Names were converted to human gene symbols, whatever the organism studied; row order is not kept.

Column: pone.0166784.s002.docx-0-Abbreviation
Caption: these transcripts were down-regulated (Table 3). All 77 gene transcripts are included online as **S1 Table**  Disruption in the expression of 79 gene transcripts were responsive to 6h isoflurane exposure.41 transcripts were up-regulated and 38 were down-regulated. A gene was considered to have been responsive to 6h isoflurane exposure if it’s relative expression changed by a factor of 1.5 fold or above. p-vals were obtained using one-way ANOVA followed by Mann-Whitney unpaired post-hoc test with Benjamini-Hochberg FDR multiple testing correction, using the internal software of Genespring GX12(DOCX)  Click here for additional data file
Genes (57): ACER2, ADCY8, ADCYAP1, ALAS1, ANKRD34C, ARRDC3, BDNF, BST1, BTG2, C11orf87, C9, CDH7, CRISPLD1, DBP, DCAF4, DKK2, DSN1, EGR1, EGR4, ELAVL2, FBXO43, FFAR4, GMPS, HBB, HDAC9, HEATR3, HMGB2, HORMAD1, HTR1A, ISLR2, KIAA0825, LINGO2, LOX, LRRTM3, MFAP2, MFAP3L, MVK, NPAS4, NWD2, OSBPL3, PIK3R3, PRR16, PTGS2, RASL10A, RPS6KA5, SCN2A, SLC16A6, SLC16A9, SPATS2L, SPRED2, SPTLC3, SSTR1, STAMBPL1, STARD4, TXNL4B, ZMAT1, ZNF804B
